Paper: PMC11334824
Gene lists read by software from the paper's tables and supplementary files (Rummagene). Names were converted to human gene symbols, whatever the organism studied; row order is not kept.

Column: mmc2.docx-4-Gene
Genes (5): CMTM2, EID3, IRF8, NRN1, RUSC1
